Paper: PMC12155728
Source: Rummagene, which extracts columns of genes from supplementary tables. Genes are given as human symbols even where the study used another organism, and not in the table's order.

Column: jcm-14-03677.nxml-Table_3-Gene
Genes (6): IL12B, PTPN22, IL6R, IL23R, CDC37, TNF

Column: jcm-14-03677.nxml-Table_4-Gene
Genes (9): IL1A, CRP, IL23R, SH2B3, TTC33, IL38, TNF, UBE2L3, IL37

Column: jcm-14-03677.nxml-Table_5-Gene
Genes (6): RUNX3, TNFRSF1A, IL23R, ERAP1, ERAP2, IL12B
